Paper: PMC12356745 (part 5 of 8)
Source: Rummagene, which extracts columns of genes from supplementary tables. Genes are given as human symbols even where the study used another organism, and not in the table's order.

Column: 12015_2025_10896_MOESM2_ESM.pdf-279-KBTBD7; 12015_2025_10896_MOESM2_ESM.pdf-728-ENSG00000120696
Genes (43): AKAP11 CBY2 CCDC122 COG3 CPB2 CYSLTR2 DGKH DNAJC15 ENOX1 EPSTI1 ERICH6B ESD FAM216B FNDC3A GPALPP1 GTF2F2 HTR2A ITM2B KCTD4 LACC1 LCP1 LPAR6 LRCH1 LRRC63 MED4 MLNR MTRF1 NAA16 NUDT15 NUFIP1 RB1 RCBTB2 RGCC RUBCNL SERP2 SIAH3 SLC25A30 SUCLA2 TNFSF11 TPT1 TSC22D1 VWA8 ZC3H13

Column: 12015_2025_10896_MOESM2_ESM.pdf-280-CDADC1; 12015_2025_10896_MOESM2_ESM.pdf-729-ENSG00000102543
Genes (42): ALG11 ARL11 ATP7B C13orf42 CAB39L CCDC70 CKAP2 CNMD DHRS12 DIAPH3 DLEU7 EBPL FAM124A HNRNPA1L2 INTS6 KCNRG KPNA3 NEK3 NEK5 OLFM4 PCDH17 PCDH20 PCDH8 PHF11 PRR20A PRR20B PRR20C PRR20D PRR20E RCBTB1 RNASEH2B SERPINE3 SETDB2 SPRYD7 SUGT1 TDRD3 THSD1 TMEM272 TRIM13 UTP14C VPS36 WDFY2

Column: 12015_2025_10896_MOESM2_ESM.pdf-281-gene_ENSG000
Genes (37): ABCC4 ACOD1 BORA CLDN10 CLN5 COMMD6 DACH1 DCT DIS3 EDNRB FBXL3 GPC5 GPC6 GPR180 KCTD12 KLF12 KLF5 KLHL1 LMO7 MYCBP2 MZT1 NDFIP2 OBI1 PCDH9 PIBF1 POU4F1 RBM26 SCEL SLAIN1 SLITRK1 SLITRK5 SLITRK6 SOX21 SPRY2 TBC1D4 TGDS UCHL3

Column: 12015_2025_10896_MOESM2_ESM.pdf-282-DZIP1; 12015_2025_10896_MOESM2_ESM.pdf-731-ENSG00000134874
Genes (43): ABHD13 ARGLU1 BIVM BIVM-ERCC5 CLYBL DAOA DNAJC3 DOCK9 EFNB2 ERCC5 FARP1 FGF14 GGACT GPR18 GPR183 HS6ST3 IPO5 IRS2 ITGBL1 LIG4 LRTM3 MBNL2 METTL21C MYO16 NALCN NALF1 OXGR1 PCCA POGLUT2 RAP2A RNF113B SLC10A2 SLC15A1 STK24 TEX30 TM9SF2 TMTC4 TNFSF13B TPP2 UBAC2 UGGT2 ZIC2 ZIC5

Column: 12015_2025_10896_MOESM2_ESM.pdf-283-COL4A1; 12015_2025_10896_MOESM2_ESM.pdf-732-ENSG00000187498
Genes (45): ADPRHL1 ANKRD10 ARHGEF7 ATP11A ATP4B C13orf46 CARS2 CDC16 CFAP97D2 CHAMP1 COL4A2 CUL4A DCUN1D2 F10 F7 GAS6 GRK1 GRTP1 ING1 LAMP1 MCF2L NAXD OR11H12 OR11H2 OR4K1 OR4K2 OR4K3 OR4K5 OR4M1 OR4N2 OR4Q3 PCID2 POTEG POTEM PROZ RAB20 RASA3 SLC9D1 SOX1 SPACA7 TEX29 TFDP1 TMEM255B TUBGCP3 UPF3A

Column: 12015_2025_10896_MOESM2_ESM.pdf-284-OR4K15
Genes (45): ANG APEX1 ARHGEF40 CCNB1IP1 EDDM3A EDDM3B HNRNPC KLHL33 METTL17 NDRG2 OR11G2 OR11H4 OR11H6 OR11H7 OR4K13 OR4K14 OR4K17 OR4L1 OR4N5 OR4Q2 OR5AU1 OR6S1 OSGEP PARP2 PIP4P1 PNP RNASE1 RNASE10 RNASE11 RNASE12 RNASE13 RNASE2 RNASE3 RNASE4 RNASE6 RNASE7 RNASE8 RNASE9 RPGRIP1 SLC39A2 TEP1 TMEM253 TPPP2 TTC5 ZNF219

Column: 12015_2025_10896_MOESM2_ESM.pdf-288-ACIN1
Genes (42): AP1G2 BCL2L2 C14orf119 CARMIL3 CEBPE CHMP4A CIROP CMTM5 CPNE6 DCAF11 DHRS2 DHRS4 DHRS4L2 EFS EMC9 FITM1 HOMEZ IL25 IPO4 IRF9 JPH4 MDP1 MYH6 MYH7 NEDD8 NEDD8-MDP1 NGDN NRL PABPN1 PCK2 PPP1R3E PSME1 PSME2 REC8 RNF212B RNF31 SLC22A17 SLC7A8 THTPA TM9SF1 TSSK4 ZFHX2

Column: 12015_2025_10896_MOESM2_ESM.pdf-289-GMPR2; 12015_2025_10896_MOESM2_ESM.pdf-738-ENSG00000100938
Genes (42): ADCY4 AKAP6 AP4S1 ARHGAP5 BAZ1A CBLN3 CFL2 CIDEB CMA1 COCH CTSG DHRS1 DTD2 EAPP EGLN3 FOXG1 G2E3 GPR33 GZMB GZMH HEATR5A HECTD1 KHNYN LTB4R LTB4R2 NFATC4 NOP9 NOVA1 NPAS3 NUBPL NYNRIN PRKD1 RABGGTA RIPK3 SCFD1 SDR39U1 SNX6 SPTSSA STRN3 STXBP6 TGM1 TINF2

Column: 12015_2025_10896_MOESM2_ESM.pdf-290-SRP54; 12015_2025_10896_MOESM2_ESM.pdf-739-ENSG00000100883
Genes (42): BRMS1L CLEC14A DNAAF2 DORIP1 FAM177A1 FANCM FBXO33 FKBP3 FOXA1 FSCB GEMIN2 INSM2 KLHDC1 KLHL28 LRFN5 LRR1 MBIP MDGA2 MGAT2 MIA2 MIPOL1 MIS18BP1 NFKBIA NKX2-1 NKX2-8 PAX9 PNN POLE2 PPP2R3C PRORP PRPF39 PSMA6 RALGAPA1 RPL10L RPL36AL RPS29 SEC23A SLC25A21 SSTR1 TOGARAM1 TRAPPC6B TTC6

Column: 12015_2025_10896_MOESM2_ESM.pdf-291-KLHDC2; 12015_2025_10896_MOESM2_ESM.pdf-740-ENSG00000165516
Genes (47): ABHD12B ARF6 ATG14 ATL1 BMP4 CDKL1 CDKN3 CGRRF1 CNIH1 DDHD1 DLGAP5 DMAC2L ERO1A FBXO34 FERMT2 FRMD6 GCH1 GMFB GNG2 GNPNAT1 GPR137C KTN1 L2HGDH LGALS3 MAP4K5 MAPK1IP1L NEMF NID2 NIN PELI2 PSMC6 PTGDR PTGER2 PYGL RTRAF SAMD4A SAV1 SOCS4 SOS2 STYX TBPL2 TMEM260 TMX1 TRIM9 TXNDC16 VCPKMT WDHD1

Column: 12015_2025_10896_MOESM2_ESM.pdf-292-OTX2; 12015_2025_10896_MOESM2_ESM.pdf-741-ENSG00000165588
Genes (44): ACTR10 AP5M1 ARID4A ARMH4 C14orf39 CCDC175 CCDC198 CDC50B DAAM1 DACT1 DHRS7 ESR2 EXOC5 GPHB5 GPR135 HIF1A JKAMP KCNH5 KIAA0586 L3HYPDH LRRC9 MNAT1 MTHFD1 NAA30 PCNX4 PPM1A PPP2R5E PRKCH PSMA3 RHOJ RTN1 SGPP1 SIX1 SIX4 SIX6 SLC35F4 SLC38A6 SNAPC1 SYNE2 SYT16 TIMM9 TOMM20L TRMT5 WDR89

Column: 12015_2025_10896_MOESM2_ESM.pdf-293-ZBTB25
Genes (44): ACTN1 AKAP5 ARG2 ATP6V1D CCDC177 CCDC196 CHURC1 CHURC1-FNTB COX16 DCAF5 EIF2S1 ERH EXD2 FNTB FUT8 GALNT16 GARIN2 GPHN GPX2 HSPA2 MAX PALS1 PIGH PLEK2 PLEKHD1 PLEKHG3 PLEKHH1 PPP1R36 RAB15 RAD51B RDH11 RDH12 SLC10A1 SLC39A9 SLC8A3 SMOC1 SPTB SRSF5 SUSD6 TMEM229B VTI1B ZBTB1 ZFP36L1 ZFYVE26

Column: 12015_2025_10896_MOESM2_ESM.pdf-294-SYNJ2BP; 12015_2025_10896_MOESM2_ESM.pdf-743-ENSG00000213463
Genes (45): ABCD4 ACOT1 ACOT2 ACOT4 ACOT6 ADAM20 ADAM21 ALDH6A1 AREL1 BBOF1 COQ6 DCAF4 DLST DNAL1 DPF3 ENTPD5 FAM161B FCF1 HEATR4 ISCA2 LIN52 LTBP2 MAP3K9 MED6 MIDEAS NPC2 NUMB PAPLN PCNX1 PNMA1 PROX2 PSEN1 PTGR2 RBM25 RGS6 RIOX1 RPS6KL1 SIPA1L1 SYNDIG1L TTC9 VRTN VSX2 YLPM1 ZFYVE1 ZNF410

Column: 12015_2025_10896_MOESM2_ESM.pdf-295-PGF; 12015_2025_10896_MOESM2_ESM.pdf-744-ENSG00000119630
Genes (44): ACYP1 ADCK1 AHSA1 ALKBH1 ANGEL1 BATF CEP128 CIPC DIO2 EIF2B2 ERG28 ESRRB FLVCR2 FOS GPATCH2L GSTZ1 GTF2A1 IFT43 IRF2BPL ISM2 JDP2 LRRC74A MLH3 NEK9 NGB NOXRED1 NRXN3 POMT2 SAMD15 SEL1L SLIRP SNW1 SPTLC2 STON2 TGFB3 TMED10 TMED8 TMEM63C TSHR TTLL5 VASH1 VIPAS39 ZC2HC1C ZDHHC22

Column: 12015_2025_10896_MOESM2_ESM.pdf-296-FLRT2; 12015_2025_10896_MOESM2_ESM.pdf-745-ENSG00000185070
Genes (43): ATXN3 BTBD7 CALM1 CATSPERB CCDC88C CHGA COX8C CPSF2 DGLUCY EFCAB11 EML5 FAM181A FBLN5 FOXN3 GALC GOLGA5 GON7 GPR65 GPR68 ITPK1 KCNK10 KCNK13 LGMN LYSET MOAP1 NDUFB1 NRDE2 PPP4R3A PRIMA1 PSMC1 PTPN21 RIN3 RPS6KA5 SLC24A4 SPATA7 TC2N TDP1 TRIP11 TTC7B TTC8 UBR7 UNC79 ZC3H14

Column: 12015_2025_10896_MOESM2_ESM.pdf-297-ASB2; 12015_2025_10896_MOESM2_ESM.pdf-746-ENSG00000100628
Genes (43): AK7 ATG2B BCL11B BDKRB1 BDKRB2 C14orf132 CCDC197 CCDC85C CCNK CLMN CYP46A1 DDX24 DEGS2 DICER1 EML1 EVL GLRX5 GSC GSKIP HHIPL1 IFI27 IFI27L1 IFI27L2 OTUB2 PAPOLA PPP4R4 SERPINA1 SERPINA10 SERPINA11 SERPINA12 SERPINA2 SERPINA3 SERPINA4 SERPINA5 SERPINA6 SERPINA9 SETD3 SYNE3 TCL1A TCL1B TUNAR VRK1 YY1

Column: 12015_2025_10896_MOESM2_ESM.pdf-298-SLC25A29; 12015_2025_10896_MOESM2_ESM.pdf-747-ENSG00000197119
Genes (45): ADSS1 AKT1 AMN ANKRD9 ASPG ATP5MJ BAG5 BEGAIN C14orf180 CDC42BPB CINP CKB COA8 DIO3 DLK1 DYNC1H1 EIF5 EXOC3L4 HSP90AA1 INF2 KIF26A KLC1 LBHD2 MARK3 MOK PPP1R13B PPP2R5C RCOR1 RD3L RTL1 SIVA1 SLC25A47 TDRD9 TECPR2 TMEM179 TNFAIP2 TRAF3 TRMT61A WARS1 WDR20 WDR25 XRCC3 ZBTB42 ZFYVE21 ZNF839

Column: 12015_2025_10896_MOESM2_ESM.pdf-302-CYFIP1; 12015_2025_10896_MOESM2_ESM.pdf-751-ENSG00000273749
Genes (40): APBA2 ARHGAP11B ATP10A CHRFAM7A ENTREP2 FAN1 GABRA5 GABRB3 GABRG3 GOLGA6L1 GOLGA6L2 GOLGA6L24 GOLGA6L25 GOLGA6L26 GOLGA6L7 GOLGA8F GOLGA8G GOLGA8H GOLGA8J GOLGA8M GOLGA8Q GOLGA8R GOLGA8S GOLGA8T HERC2 KLF13 MAGEL2 MKRN3 MTMR10 NDN NPAP1 NSMCE3 OCA2 OTUD7A SNRPN SNURF TJP1 TRPM1 TUBGCP5 UBE3A

Column: 12015_2025_10896_MOESM2_ESM.pdf-303-CHRNA7
Genes (41): ACTC1 AQR ARHGAP11A AVEN BMF BUB1B BUB1B-PAK6 CDIN1 CHRM5 DPH6 EIF2AK4 EMC4 EMC7 FMN1 FSIP1 GJD2 GOLGA8A GOLGA8B GOLGA8K GOLGA8N GOLGA8O GPR176 GREM1 KATNBL1 LPCAT4 MEIS2 NANOGP8 NOP10 NUTM1 PAK6 PGBD4 RASGRP1 RYR3 SCG5 SLC12A6 SPRED1 SRP14 THBS1 TMCO5A TSLIG3B ZNF770

Column: 12015_2025_10896_MOESM2_ESM.pdf-304-gene_ENSG000
Genes (44): ANKRD63 BAHD1 C15orf62 CCDC32 CCDC9B CHAC1 CHP1 CHST14 DISP2 DLL4 DNAJC17 EHD4 EXD1 GCHFR INAFM2 INO80 ITPKA IVD JMJD7 KNL1 KNSTRN LTK MAPKBP1 MGA NDUFAF1 NUSAP1 OIP5 PHGR1 PLA2G4B PLA2G4D PLA2G4E PLCB2 PPP1R14D RAD51 RHOV RMDN3 RPAP1 RPUSD2 RTF1 SPINT1 SPTBN5 TYRO3 VPS18 ZFYVE19

Column: 12015_2025_10896_MOESM2_ESM.pdf-305-PLA2G4F; 12015_2025_10896_MOESM2_ESM.pdf-754-ENSG00000168907
Genes (42): B2M CAPN3 CATSPER2 CCNDBP1 CDAN1 CKMT1A CKMT1B CTDSPL2 EIF3J ELL3 EPB42 FRMD5 GANC GOLM2 HAUS2 HYPK LCMT2 LRRC57 MAP1A MAPDA MFAP1 PATL2 PDIA3 PPIP5K1 SERF2 SERINC4 SNAP23 SPG11 STARD9 STRC TGM5 TGM7 TMEM62 TMEM87A TP53BP1 TTBK2 TUBGCP4 UBR1 VPS39 WDR76 ZNF106 ZSCAN29

Column: 12015_2025_10896_MOESM2_ESM.pdf-306-TRIM69
Genes (42): AFG2B AP4E1 ATP8B4 BLOC1S6 CEP152 COPS2 COXFA4L3 CTXN2 CYP19A1 DTWD1 DUOX1 DUOX2 DUOXA1 DUOXA2 DUT EID1 FAM227B FBN1 FGF7 GABPB1 GALK2 GATM GLDN HDC MYEF2 SECISBP2L SEMA6D SHC4 SHF SLC12A1 SLC24A5 SLC27A2 SLC28A2 SLC30A4 SORD SPPL2A SQOR TERB2 TIPE3 TRPM7 USP50 USP8

Column: 12015_2025_10896_MOESM2_ESM.pdf-307-DMXL2; 12015_2025_10896_MOESM2_ESM.pdf-756-ENSG00000104093
Genes (43): ADAM10 ALDH1A2 AQP9 ARPP19 ATOSA BCL2L10 CCNB2 CCPG1 CGNL1 DNAAF4 GCOM1 GNB5 LEO1 LIPC LYSMD2 MAPK6 MINDY2 MNS1 MYO1E MYO5A MYO5C MYZAP NEDD4 ONECUT1 PIERCE2 PIGB PIGBOS1 POLR2M PRTG PYGO1 RAB27A RFX7 RNF111 RSL24D1 SCG3 SLTM TCF12 TEX9 TMOD2 TMOD3 UNC13C WDR72 ZNF280D

Column: 12015_2025_10896_MOESM2_ESM.pdf-308-LDHAL6B; 12015_2025_10896_MOESM2_ESM.pdf-757-ENSG00000171989
Genes (44): ANKDD1A ANXA2 APH1B BNIP2 C2CD4A C2CD4B CA12 CIAO2A CILP CLPX CSNK1G1 DAPK2 FAM81A FBXL22 FOXB1 GCNT3 GTF2A2 HERC1 ICE2 KBTBD13 LACTB MTFMT OAZ2 PCLAF PDCD7 PIF1 PLEKHO2 PPIB RAB8B RASL12 RBPMS2 RORA RPS27L SLC51B SNX1 SNX22 SPG21 TLN2 TPM1 TRIP4 UBAP1L USP3 VPS13C ZNF609

Column: 12015_2025_10896_MOESM2_ESM.pdf-309-gene_ENSG000
Genes (44): AAGAB ANP32A C15orf61 CALML4 CLN6 CORO2B DENND4A DIS3L DPP8 FEM1B GLCE HACD3 IGDCC3 IGDCC4 INTS14 IQCH ITGA11 KIF23 LARP6 LCTL LRRC49 MAP2K1 MAP2K5 MEGF11 MYO9A NR2E3 PAQR5 PARP16 PIAS1 RAB11A RPL4 RPLP1 SKOR1 SLC24A1 SMAD3 SMAD6 SNAPC5 SPESP1 THAP10 THSD4 TIPIN TLE3 UACA ZWILCH

Column: 12015_2025_10896_MOESM2_ESM.pdf-310-SENP8; 12015_2025_10896_MOESM2_ESM.pdf-759-ENSG00000166192
Genes (44): ADPGK ARID3B ARIH1 BBS4 CCDC33 CD276 CELF6 CLK3 COX5A CPLX3 CSK CYP11A1 CYP1A1 CYP1A2 EDC3 FAM219B GOLGA6A GOLGA6B GRAMD2A HCN4 HEXA HIGD2B INSYN1 ISLR ISLR2 LMAN1L LOXL1 MPI NEO1 NPTN PARP6 PKM PML REC114 RPP25 SCAMP2 SCAMP5 SEMA7A STOML1 STRA6 TBC1D21 TMEM202 UBL7 ULK3

Column: 12015_2025_10896_MOESM2_ESM.pdf-311-PPCDC; 12015_2025_10896_MOESM2_ESM.pdf-760-ENSG00000138621
Genes (41): ACSBG1 ADAMTS7 CHRNA3 CHRNA5 CHRNB4 CIB2 CIMAP1C COMMD4 CRABP1 CSPG4 DNAJA4 ETFA FBXO22 GOLGA6C GOLGA6D HMG20A HYKK IDH3A IMP3 IREB2 ISL2 LINGO1 MAN2C1 NEIL1 NRG4 PEAK1 PRMT2IP PSMA4 PSTPIP1 PTPN9 RCN2 SCAPER SH2D7 SIN3A SKIC8 SNUPN SNX33 TBC1D2B TMEM266 TSPAN3 UBE2Q2

Column: 12015_2025_10896_MOESM2_ESM.pdf-312-MORF4L1
Genes (39): ABHD17C ADAMTSL3 ANKRD34C AP3B2 ARNT2 BCL2A1 BNC1 BTBD1 C15orf40 CEMIP CFAP161 CPEB1 CTSH CTXND1 EFL1 FAH FSD2 GOLGA6L10 GOLGA6L9 HDGFL3 HOMER2 IL16 MESD MEX3B MINAR1 MTHFS RAMAC RASGRF1 RPS17 SAXO2 SH3GL3 ST20-MTHFS STARD5 TLNRD1 TM6SF1 TMC3 TMED3 WHAMM ZFAND6

Column: 12015_2025_10896_MOESM2_ESM.pdf-313-DNM1P41; 12015_2025_10896_MOESM2_ESM.pdf-762-ENSG00000280038
Genes (43): ABHD2 ACAN AEN AGBL1 AKAP13 ALPK3 ANPEP AP3S2 ARPIN ARPIN-AP3S2 CIB1 DET1 FANCI GDPGP1 GOLGA6L4 HAPLN3 IDH2 ISG20 KIF7 KLHL25 MESP1 MESP2 MFGE8 MRPL46 MRPS11 NMB NTRK3 PDE8A PEX11A PLIN1 POLG POLGARF RHCG RLBP1 SEC11A SEMA4B SLC28A1 TICRR WDR73 WDR93 ZNF592 ZNF710 ZSCAN2

Column: 12015_2025_10896_MOESM2_ESM.pdf-314-gene_ENSG000; 12015_2025_10896_MOESM2_ESM.pdf-763-ENSG00000284626
Genes (38): ADAMTS17 ALDH1A3 ARRDC4 ASB7 BLM CERS3 CHD2 CHSY1 CRTC3 FAM174B FES FURIN HDDC3 IGF1R IQGAP1 LINS1 LRRC28 LRRK1 LYSMD4 MAN2A2 MCTP2 MEF2A NGRN NR2F2 PGPEP1L PRC1 RCCD1 RGMA SELENOS SLCO3A1 ST8SIA2 SV2B SYNM TTC23 TTLL13 UNC45A VPS33B ZNF774

Column: 12015_2025_10896_MOESM2_ESM.pdf-315-SNRPA1; 12015_2025_10896_MOESM2_ESM.pdf-764-ENSG00000131876
Genes (42): ARHGDIG AXIN1 CAPN15 DECR2 FAM234A FBXL16 HBA1 HBA2 HBM HBQ1 HBZ JMJD8 LUC7L MCRIP2 METRN METTL26 MPG MRPL28 NHLRC4 NME4 NPRL3 OR4F15 OR4F6 PCSK6 PDIA2 PGAP6 PIGQ POLR3K PRR35 RAB11FIP3 RAB40C RGS11 RHBDF1 RHBDL1 RHOT2 SNRNP25 STUB1 TARS3 TM2D3 WDR24 WDR90 WFIKKN1

Column: 12015_2025_10896_MOESM2_ESM.pdf-316-ANTKMT; 12015_2025_10896_MOESM2_ESM.pdf-765-ENSG00000103254
Genes (39): BAIAP3 C1QTNF8 CACNA1H CCDC154 CCDC78 CHTF18 CIAO3 CLCN7 CRAMP1 EME2 GNG13 GNPTG HAGH HAGHL IFT140 IGFALS JPT2 LMF1 MAPK8IP3 MRPS34 MSLN NME3 NUBP2 PERCC1 PTX4 RPUSD1 SOX8 SPSB3 SSTR5 TELO2 TMEM204 TPSAB1 TPSB2 TPSD1 TPSG1 TSR3 UBE2I UNKL UQCC4

Column: 12015_2025_10896_MOESM2_ESM.pdf-317-FAHD1; 12015_2025_10896_MOESM2_ESM.pdf-766-ENSG00000180185
Genes (39): ABCA3 AMDHD2 ATP6V0C BRICD5 CASKIN1 CCNF CEMP1 DNASE1L2 E4F1 ECI1 GFER HS3ST6 KCTD5 MEIOB MLST8 MSRB1 NDUFB10 NHERF2 NOXO1 NPW NTHL1 NTN3 PDPK1 PGP PKD1 PRSS27 RAB26 RNF151 RNPS1 RPL3L RPS2 SRRM2 SYNGR3 TBC1D24 TBL3 TEDC2 TRAF7 TSC2 ZNF598

Column: 12015_2025_10896_MOESM2_ESM.pdf-318-ELOB; 12015_2025_10896_MOESM2_ESM.pdf-767-ENSG00000103363
Genes (41): ADCY9 BICDL2 C16orf90 CLDN6 CLDN9 CREBBP DNASE1 FLYWCH1 FLYWCH2 GREP1 HCFC1R1 IFT38 IL32 KREMEN2 MEFV MMP25 NAA60 NLRC3 OR1F1 OR2C1 PAQR4 PKMYT1 PRSS21 PRSS22 PRSS33 PRSS41 SLX4 THOC6 TIGD7 TNFRSF12A TRAP1 ZG16B ZNF174 ZNF200 ZNF205 ZNF213 ZNF263 ZNF597 ZNF75A ZSCAN10 ZSCAN32

Column: 12015_2025_10896_MOESM2_ESM.pdf-319-SRL
Genes (41): ABAT ALG1 ANKS3 ATF7IP2 C16orf89 C16orf96 CARHSP1 CDIP1 CORO7 DNAAF8 DNAJA3 EEF2KMT EMP2 GLIS2 GLYR1 GRIN2A HAPSTR1 HMOX2 LITAFD METTL22 MGRN1 NAGPA NMRAL1 NUDT16L1 PAM16 PMM2 PPL RBFOX1 ROGDI SEC14L5 SEPTIN12 SMIM22 TEKT5 TFAP4 TMEM114 TMEM186 UBALD1 UBN1 USP7 VASN ZNF500

Column: 12015_2025_10896_MOESM2_ESM.pdf-320-NUBP1
Genes (42): ABCC1 ABCC6 BFAR BMERB1 CEP20 CIITA CLEC16A CPPED1 DEXI ERCC4 GSPT1 LITAF MARF1 MPV17L MRTFB MYH11 NDE1 NOMO1 NPIPA1 NPIPA2 NPIPA3 NPIPA5 NPIPB2 NTAN1 PARN PDXDC1 PLA2G10 PRM1 PRM2 PRM3 RMI2 RRN3 RSL1D1 SHISA9 SNN SNX29 SOCS1 TNFRSF17 TNP2 TVP23A TXNDC11 ZC3H7A

Column: 12015_2025_10896_MOESM2_ESM.pdf-321-NOMO3
Genes (35): ACSM1 ACSM2A ACSM2B ACSM3 ACSM5 ARL6IP1 CCP110 CLEC19A COQ7 DCUN1D3 DNAH3 ERI2 GDE1 GP2 GPR139 GPRC5B IQCK ITPRIPL2 KNOP1 LYRM1 NOMO2 NPIPA7 NPIPA8 NPIPA9 PDILT REXO5 RPS15A SMG1 SYT17 THUMPD1 TMC5 TMC7 UMOD VPS35L XYLT1

Column: 12015_2025_10896_MOESM2_ESM.pdf-322-LDAF1
Genes (40): ANKS4B AQP8 ARHGAP17 CACNG3 CDR2 CHP2 COG7 CRYM DCTN5 EARS2 EEF2K ERN2 GGA2 HS3ST2 IGSF6 LCMT1 METTL9 MOSMO NDUFAB1 NPIPB3 NPIPB4 NPIPB5 OTOA PALB2 PDZD9 PLK1 POLR3E PRKCB RBBP6 SCNN1B SCNN1G SDR42E2 SLC5A11 TNRC6A UBFD1 UQCRC2 USP31 VWA3A ZKSCAN2 ZP2

Column: 12015_2025_10896_MOESM2_ESM.pdf-323-HS3ST4; 12015_2025_10896_MOESM2_ESM.pdf-772-ENSG00000182601
Genes (43): APOBR ATP2A1 ATXN2L BOLA2 C16orf54 C16orf82 CD19 CLN3 EIF3C EIF3CL GSG1L GTF3C1 IL21R IL27 IL4R KATNIP KDM8 KIF22 LAT MAZ NFATC2IP NPIPB11 NPIPB12 NPIPB6 NPIPB7 NPIPB8 NPIPB9 NSMCE1 NUPR1 QPRT RABEP2 SBK1 SGF29 SH2B1 SLX1B SPN SPNS1 SULT1A1 SULT1A2 SULT1A4 TUFM XPO6 ZG16

Column: 12015_2025_10896_MOESM2_ESM.pdf-324-PRRT2
Genes (39): ALDOA ASPHD1 BOLA2B CD2BP2 CDIPT CORO1A DCTPP1 DOC2A FIMP1 GDPD3 HIRIP3 INO80E ITGAL KCTD13 MAPK3 MVP MYL11 NPIPB13 PAGR1 PPP4C SEPHS2 SEPTIN1 SEZ6L2 SLX1A SULT1A3 TAOK2 TBC1D10B TBX6 TLCD3B TMEM219 YPEL3 ZNF48 ZNF688 ZNF689 ZNF747 ZNF764 ZNF768 ZNF771 ZNF785

Column: 12015_2025_10896_MOESM2_ESM.pdf-325-PRR14; 12015_2025_10896_MOESM2_ESM.pdf-774-ENSG00000156858
Genes (39): AHSP ARMC5 BCKDK BCL7C CFAP119 COX6A2 CTF1 FBRS FBXL19 FUS HSD3B7 ITGAD ITGAM ITGAX KAT8 KRABD5 ORAI3 PHKG2 PRSS36 PRSS53 PRSS8 PYCARD PYDC1 RNF40 RUSF1 SETD1A SLC5A2 SRCAP STX1B STX4 TGFB1I1 TMEM265 TRIM72 VKORC1 ZNF267 ZNF629 ZNF646 ZNF668 ZNF843

Column: 12015_2025_10896_MOESM2_ESM.pdf-326-gene_ENSG000; 12015_2025_10896_MOESM2_ESM.pdf-775-ENSG00000279997
Genes (28): ABCC11 ABCC12 C16orf78 CBLN1 CCNYL1B CNEP1R1 DNAJA2 GPT2 HDIP1 HEATR3 ITFG1 LONP2 MYLK3 N4BP1 NETO2 ORC6 PHKB SHCBP1 SIAH1 TENT4B TP53TG3 TP53TG3B TP53TG3C TP53TG3D TP53TG3E TP53TG3F VPS35 ZNF423

Column: 12015_2025_10896_MOESM2_ESM.pdf-327-ADCY7; 12015_2025_10896_MOESM2_ESM.pdf-776-ENSG00000121281
Genes (31): AKTIP AMFR BBS2 BRD7 CAPNS2 CES1 CES5A CHD9 CHD9NB CYLD FTO GNAO1 HNRNPA1L3 IRX3 IRX5 IRX6 LPCAT2 MMP2 MT2A MT3 MT4 NKD1 NOD2 NUDT21 OGFOD1 RBL2 RPGRIP1L SALL1 SLC6A2 SNX20 TOX3

Column: 12015_2025_10896_MOESM2_ESM.pdf-328-MT1E; 12015_2025_10896_MOESM2_ESM.pdf-777-ENSG00000169715
Genes (45): ADGRG1 ADGRG3 ADGRG5 ARL2BP CCDC102A CCL17 CCL22 CETP CFAP20 CFAP263 CIAPIN1 CNGB1 CNOT1 COQ9 CPNE2 CSNK2A2 CX3CL1 DOK4 DRC7 GINS3 HERPUD1 KATNB1 KIFC3 MMP15 MT1A MT1B MT1F MT1G MT1H MT1M MT1X NDRG4 NLRC5 NUP93 PLLP POLR2C PRSS54 PSME3IP1 RSPRY1 SETD6 SLC12A3 SLC38A7 SPMIP8 USB1 ZNF319

Column: 12015_2025_10896_MOESM2_ESM.pdf-329-gene_ENSG000; 12015_2025_10896_MOESM2_ESM.pdf-778-ENSG00000279889
Genes (39): B3GNT9 BEAN1 CA7 CBFB CDH11 CDH16 CDH5 CDH8 CES2 CES3 CES4A CIAO2B CKLF CKLF-CMTM1 CMTM1 CMTM2 CMTM3 CMTM4 DYNC1LI2 E2F4 ELMO3 EXOC3L1 FBXL8 FHOD1 GOT2 HSF4 KCTD19 MATCAP1 NAE1 NOL3 PDP2 PHAF1 PLEKHG4 RRAD SLC9A5 TERB1 TK2 TMEM208 TRADD

Column: 12015_2025_10896_MOESM2_ESM.pdf-330-LRRC36; 12015_2025_10896_MOESM2_ESM.pdf-779-ENSG00000159708
Genes (42): ACD AGRP ATP6V0D1 C16orf86 CARMIL2 CDH1 CDH3 CENPT CTCF CTRL DDX28 DPEP2 DPEP2NB DPEP3 DUS2 EDC4 ENKD1 ESRP2 GFOD2 HAS3 HSD11B2 LCAT NFATC3 NRN1L NUTF2 PARD6A PLA2G15 PRMT7 PSKH1 PSMB10 RANBP10 RIPOR1 SLC12A4 SLC7A6 SLC7A6OS SMPD3 TANGO6 THAP11 TPPP3 TSNAXIP1 ZDHHC1 ZFP90

Column: 12015_2025_10896_MOESM2_ESM.pdf-331-CHTF8; 12015_2025_10896_MOESM2_ESM.pdf-780-ENSG00000168802
Genes (36): AARS1 CALB2 CHST4 CLEC18A CLEC18C CMTR2 COG4 COG8 CYB5B DDX19A DDX19B DERPC EXOSC6 FCSK HYDIN IL34 MTSS2 NFAT5 NIP7 NOB1 NQO1 PDF PDPR SF3B3 SNTB2 ST3GAL2 TAT TERF2 TLE7 TMED6 UTP4 VAC14 VPS4A WWP2 ZNF19 ZNF23

Column: 12015_2025_10896_MOESM2_ESM.pdf-332-MARVELD3; 12015_2025_10896_MOESM2_ESM.pdf-781-ENSG00000140832
Genes (37): ADAT1 AP1G1 ATXN1L BCAR1 CFDP1 CHST5 CHST6 CLEC18B CPHXL2 CTRB1 CTRB2 DHODH DHX38 FA2H GABARAPL2 GLG1 HP HPR IST1 KARS1 LDHD MLKL NPIPB15 PHLPP2 PKD1L3 PMFBP1 PSMD7 RFWD3 TERF2IP TMEM170A TMEM231 TXNL4B WDR59 ZFHX3 ZFP1 ZNF821 ZNRF1

Column: 12015_2025_10896_MOESM2_ESM.pdf-333-DUXB; 12015_2025_10896_MOESM2_ESM.pdf-782-ENSG00000282757
Genes (25): ADAMTS18 ATMIN BCO1 C16orf46 CDYL2 CENPN CLEC3A CMC2 CMIP CNTNAP4 CPHXL DYNLRB2 GAN GCSH HSD17B2 MAF MON1B MPHOSPH6 NUDT7 PKD1L2 PLCG2 SDR42E1 SYCE1L VAT1L WWOX

Column: 12015_2025_10896_MOESM2_ESM.pdf-334-CDH13; 12015_2025_10896_MOESM2_ESM.pdf-783-ENSG00000140945
Genes (40): ADAD2 ATP2C2 BANP C16orf95 CA5A CIBAR2 CLMB COTL1 COX4I1 CRISPLD2 DNAAF1 EMC8 FBXO31 FOXC2 FOXF1 FOXL1 GINS2 GSE1 HSBP1 HSDL1 IRF8 JPH3 KCNG4 KIAA0513 KLHDC4 KLHL36 MAP1LC3B MBTPS1 MEAK7 MLYCD MTHFSD NECAB2 OSGIN1 SLC38A8 SLC7A5 TAF1C USP10 WFDC1 ZCCHC14 ZDHHC7

Column: 12015_2025_10896_MOESM2_ESM.pdf-335-ZNF469
Genes (45): ACSF3 ANKRD11 APRT CBFA2T3 CDH15 CDK10 CDT1 CHMP1A CPNE7 CTU2 CYBA DBNDD1 DEF8 DOC2B DPEP1 DRC4 FANCA GALNS IL17C LIAT1 MC1R MVD PABPN1L PIEZO1 PRDM7 RFLNB RNF166 RPH3AL RPL13 SCGB1C2 SLC22A31 SNAI3 SPATA2L SPATA33 SPG7 SPIRE2 TCF25 TRAPPC2L TUBB3 VPS53 VPS9D1 ZC3H18 ZFPM1 ZNF276 ZNF778

Column: 12015_2025_10896_MOESM2_ESM.pdf-336-TLCD3A; 12015_2025_10896_MOESM2_ESM.pdf-785-ENSG00000167695
Genes (37): ABR BHLHA9 CCDC92B CLUH CRK DPH1 GEMIN4 GLOD4 HIC1 INPP5K METTL16 MNT MRM3 MYO1C NXN OVCA2 PAFAH1B1 PITPNA PRPF8 RAP1GAP2 RILP RPA1 RTN4RL1 SCARF1 SERPINF1 SERPINF2 SGSM2 SLC43A2 SMG6 SMYD4 SRR TIMM22 TLCD2 TRARG1 TSR1 WDR81 YWHAE

Column: 12015_2025_10896_MOESM2_ESM.pdf-337-OR1D5; 12015_2025_10896_MOESM2_ESM.pdf-786-ENSG00000262628
Genes (42): ALOX15 ANKFY1 ARRB2 ASPA ATP2A3 CAMKK1 CTNS CXCL16 CYB5D2 EMC6 GGT6 HASPIN ITGAE MED11 MYBBP1A NCBP3 OR1A1 OR1A2 OR1D2 OR1E1 OR1E2 OR1G1 OR1R1 OR3A1 OR3A2 OR3A3 P2RX1 P2RX5 PELP1 SHPK SMTNL2 SPATA22 SPNS2 SPNS3 TAX1BP3 TM4SF5 TRPV1 TRPV3 UBE2G1 VMO1 ZMYND15 ZZEF1

Column: 12015_2025_10896_MOESM2_ESM.pdf-338-GLTPD2
Genes (43): AIPL1 ALOX12 C17orf100 C17orf107 C17orf114 C1QBP CAMTA2 CHRNE DERL2 DHX33 ENO3 FBXO39 GP1BA INCA1 KIAA0753 KIF1C MED31 MINK1 MIS12 NLRP1 NUP88 PFN1 PIMREG PITPNM3 PLD2 PSMB6 RABEP1 RNASEK RNF167 RPAIN SCIMP SLC13A5 SLC25A11 SLC52A1 SPAG7 TEKT1 TXNDC17 USP6 WSCD1 XAF1 ZFP3 ZNF232 ZNF594

Column: 12015_2025_10896_MOESM2_ESM.pdf-339-RNASEK-C17or
Genes (39): ACADVL ACAP1 ASGR1 ASGR2 BACC1 BCL6B CHRNB1 CLDN7 CLEC10A CTDNEP1 DLG4 DVL2 EIF5A ELP5 FGF11 GABARAP GPS2 KCTD11 NEURL4 NLGN2 PHF23 PLSCR3 POLR2A SENP3 SLC16A11 SLC16A13 SLC2A4 SLC35G6 SPEM1 SPEM2 SPEM3 TMEM102 TMEM256 TMEM95 TNFSF12 TNFSF13 TNK1 YBX2 ZBTB4

Column: 12015_2025_10896_MOESM2_ESM.pdf-340-SENP3-EIF4A1; 12015_2025_10896_MOESM2_ESM.pdf-789-ENSG00000277957
Genes (41): ALOX12B ALOX15B ALOXE3 ARHGEF15 ATP1B2 AURKB BORCS6 CD68 CHD3 CNTROB CTC1 CYB5D1 DNAH2 EFNB3 EIF4A1 FXR2 GUCY2D HES7 KCNAB3 KDM6B KRABD2 MPDU1 NAA38 NDEL1 ODF4 PER1 PFAS RANGRF RNF222 RNF227 RPL26 SAT2 SHBG SLC25A35 SOX15 TMEM107 TMEM88 TP53 TRAPPC1 VAMP2 WRAP53

Column: 12015_2025_10896_MOESM2_ESM.pdf-341-MYH10
Genes (41): ADPRM ARHGAP44 CCDC42 CDRT15 CDRT4 CFAP52 COX10 DHRS7C DNAH9 ELAC2 FBXW10B GAS7 GLP2R GSG1L2 HS3ST3A1 HS3ST3B1 MAP2K4 MFSD6L MYH1 MYH13 MYH2 MYH3 MYH4 MYH8 MYOCD NTN1 PIK3R5 PIK3R6 PIRT PMP22 RCVRN SCO1 SHISA6 SPDYE4 STX8 TEKT3 TMEM220 TMEM238L TVP23C USP43 ZNF18

Column: 12015_2025_10896_MOESM2_ESM.pdf-342-TRIM16; 12015_2025_10896_MOESM2_ESM.pdf-791-ENSG00000221926
Genes (40): ADORA2B ALKBH5 ATPAF2 CCDC144A CENPV COPS3 DRC3 DRG2 EVPLL FLCN FLII GID4 LGALS9C LLGL1 LRRC75A MED9 MIEF2 MPRIP MYO15A NCOR1 NT5M PEMT PIGL PLD6 RAI1 RASD1 SHMT1 SMCR8 SREBF1 TBC1D26 TNFRSF13B TOM1L2 TOP3A TRPV2 TTC19 UBB ZNF286A ZNF287 ZNF624 ZSWIM7

Column: 12015_2025_10896_MOESM2_ESM.pdf-343-TBC1D28; 12015_2025_10896_MOESM2_ESM.pdf-792-ENSG00000189375
Genes (42): AKAP10 ALDH3A1 ALDH3A2 B9D1 CDRT15L2 DHRS7B EPN2 FBXW10 FOXO3B GRAP GRAPL IFT20 KCNJ12 KCNJ18 KSR1 LGALS9 LGALS9B LYRM9 MAP2K3 MAPK7 MFAP4 NATD1 NLK NOS2 POLDIP2 PRPSAP2 RNF112 SACK1G SARM1 SEBOX SLC47A1 SLC47A2 SLC5A10 SPECC1 TMEM11 TMEM97 TNFAIP1 TVP23B ULK2 USP22 VMA12 WSB1

Column: 12015_2025_10896_MOESM2_ESM.pdf-344-VTN; 12015_2025_10896_MOESM2_ESM.pdf-793-ENSG00000109072
Genes (42): ABHD15 ALDOC ANKRD13B BLMH BLTP2 CORO6 CPD CRLF3 CRYBA1 DHRS13 EFCAB5 ERAL1 FAM222B FLOT2 FOXN1 GIT1 GOSR1 MYO18A NEK8 NSRP1 NUFIP2 PHF12 PIGS PIPOX PROCA1 RAB34 RPL23A RSKR SDF2 SEZ6 SLC13A2 SLC46A1 SLC6A4 SPAG5 SSH2 SUPT6H TAOK1 TLCD1 TMIGD1 TP53I13 TRAF4 UNC119

Column: 12015_2025_10896_MOESM2_ESM.pdf-345-ATAD5; 12015_2025_10896_MOESM2_ESM.pdf-794-ENSG00000176208
Genes (36): ADAP2 ASIC2 C17orf75 CCL1 CCL11 CCL13 CCL2 CCL7 CCL8 CCT6B CDK5R1 COPRS EVI2A EVI2B FNDC8 H2BN1 LIG3 LRRC37B MYO1D NF1 OMG PSMD11 RAB11FIP4 RAD51D RFFL RHBDL3 RHOT1 RNF135 SPACA3 SUZ12 TEFM TMEM132E TMEM98 UTP6 ZNF207 ZNF830

Column: 12015_2025_10896_MOESM2_ESM.pdf-346-NLE1; 12015_2025_10896_MOESM2_ESM.pdf-795-ENSG00000073536
Genes (46): AATF ACACA AP2B1 C17orf78 CCL14 CCL15 CCL16 CCL18 CCL23 CCL3 CCL3L3 CCL4 CCL4L2 CCL5 DHRS11 DUSP14 GAS2L2 GGNBP2 HEATR9 LHX1 LYZL6 MMP28 MRM1 MYO19 PEX12 PGBDF PIGW RASL10B RDM1 SLC35G3 SLFN11 SLFN12 SLFN12L SLFN13 SLFN14 SLFN5 SYNRG TADA2A TAF15 TBC1D3B TBC1D3F TBC1D3G TBC1D3H TBC1D3I UNC45B ZNHIT3

Column: 12015_2025_10896_MOESM2_ESM.pdf-347-DDX52; 12015_2025_10896_MOESM2_ESM.pdf-796-ENSG00000278053
Genes (45): ARHGAP23 ARL5C CACNB1 CDK12 CISD3 CWC25 EPOP ERBB2 FBXL20 FBXO47 GPR179 GRB7 GSDMB HNF1B IKZF3 LASP1 LASP1NB MED1 MIEN1 MLLT6 MRPL45 NEUROD2 ORMDL3 PCGF2 PGAP3 PIP4K2B PLXDC1 PNMT PPP1R1B PSMB3 RPL19 RPL23 SOCS7 SPMAP1 SRCIN1 STAC2 STARD3 TBC1D3 TBC1D3C TBC1D3D TBC1D3E TBC1D3K TBC1D3L TCAP ZPBP2

Column: 12015_2025_10896_MOESM2_ESM.pdf-348-LRRC3C; 12015_2025_10896_MOESM2_ESM.pdf-797-ENSG00000204913
Genes (42): CASC3 CCR7 CDC6 CSF3 GJD3 GSDMA IGFBP4 KRT10 KRT12 KRT20 KRT222 KRT23 KRT24 KRT25 KRT26 KRT27 KRT28 KRT39 KRT40 KRTAP1-1 KRTAP1-3 KRTAP1-4 KRTAP1-5 KRTAP2-1 KRTAP2-2 KRTAP2-3 KRTAP2-4 KRTAP3-1 KRTAP3-2 KRTAP3-3 KRTAP4-7 MED24 MSL1 NR1D1 PSMD3 RAPGEFL1 RARA SMARCE1 THRA TNS4 TOP2A WIPF2

Column: 12015_2025_10896_MOESM2_ESM.pdf-349-KRTAP4-8; 12015_2025_10896_MOESM2_ESM.pdf-798-ENSG00000204880
Genes (46): EIF1 FKBP10 GAST HAP1 JUP KLHL10 KLHL11 KRT13 KRT14 KRT15 KRT16 KRT17 KRT19 KRT31 KRT32 KRT33A KRT33B KRT34 KRT35 KRT36 KRT37 KRT38 KRT9 KRTAP16-1 KRTAP17-1 KRTAP29-1 KRTAP4-1 KRTAP4-11 KRTAP4-12 KRTAP4-16 KRTAP4-2 KRTAP4-3 KRTAP4-4 KRTAP4-5 KRTAP4-6 KRTAP4-9 KRTAP9-1 KRTAP9-2 KRTAP9-3 KRTAP9-4 KRTAP9-6 KRTAP9-7 KRTAP9-8 KRTAP9-9 NT5C3B P3H4

Column: 12015_2025_10896_MOESM2_ESM.pdf-350-ACLY
Genes (43): AARSD1 AOC2 AOC3 ATP6V0A1 BECN1 C17orf113 CAVIN1 CCR10 CNP CNTD1 CNTNAP1 COA3 COASY DHX58 DNAJC7 EZH1 G6PC1 GHDC HCRT HSD17B1 HSPB9 KAT2A KCNH4 MLX NAGLU NKIRAS2 ODAD4 PLEKHH3 PSMC3IP PSME3 PTGES3L RAB5C RAMP2 RETREG3 RUNDC1 STAT3 STAT5A STAT5B TUBG1 TUBG2 VPS25 WNK4 ZNF385C

Column: 12015_2025_10896_MOESM2_ESM.pdf-351-RPL27; 12015_2025_10896_MOESM2_ESM.pdf-800-ENSG00000131469
Genes (45): ADAM11 ARL4D ASB16 ATXN7L3 BRCA1 CCDC200 CCDC43 CD300LG CFAP97D1 DBF4B DHX8 DNAAF19 DUSP3 EFTUD2 ETV4 FAM171A2 FZD2 G6PC3 GJC1 GPATCH8 GRN HDAC5 HIGD1B HROB IFI35 ITGA2B LSM12 MEIOC MEOX1 MPP2 MPP3 NAGS NBR1 PPY PYY RND2 RUNDC3A SLC25A39 SLC4A1 SOST TMEM101 TMEM106A TMUB2 UBTF VAT1

Column: 12015_2025_10896_MOESM2_ESM.pdf-352-GFAP
Genes (42): ACBD4 ARHGAP27 ARL17A ARL17B C1QL1 CDC27 CRHR1 DCAKD EFCAB13 FAM187A FMNL1 GOSR2 HEXIM1 HEXIM2 ITGB3 KANSL1 KIF18B KPNB1 LRRC37A LRRC37A2 LRRC46 MAP3K14 MAPT MRPL10 MYL4 NMT1 NPEPPS NSF OSBPL7 PLCD3 PLEKHM1 RPRML SCRN2 SP2 SP6 SPATA32 SPPL2C STH TBKBP1 TBX21 WNT3 WNT9B

Column: 12015_2025_10896_MOESM2_ESM.pdf-353-PNPO; 12015_2025_10896_MOESM2_ESM.pdf-802-ENSG00000108439
Genes (46): ABI3 ATP5MC1 B4GALNT2 CALCOCO2 CBX1 CDK5RAP3 COPZ2 DLX3 DLX4 FAM117A GIP GNGT2 HOXB1 HOXB13 HOXB2 HOXB3 HOXB4 HOXB5 HOXB6 HOXB7 HOXB8 HOXB9 IGF2BP1 ITGA3 KAT7 NFE2L1 NGFR NXPH3 PDK2 PHB1 PHOSPHO1 PPP1R9B PRAC1 PRAC2 PRR15L SAMD14 SGCA SKAP1 SLC35B1 SNF8 SNX11 SPOP TAC4 TTLL6 UBE2Z ZNF652

Column: 12015_2025_10896_MOESM2_ESM.pdf-354-COL1A1; 12015_2025_10896_MOESM2_ESM.pdf-803-ENSG00000108821
Genes (41): ABCC3 ACSF2 ANKFN1 ANKRD40 ANKRD40CL C17orf67 CA10 CACNA1G CHAD COIL COX11 DGKE EME1 EPN3 HLF KIF2B LRRC59 LUC7L3 MBTD1 MMD MRPL27 MYCBPAP NME1 NME1-NME2 NME2 NOG PCTP RSAD1 SCPEP1 SMIM36 SPAG9 SPATA20 STXBP4 TMEM100 TMEM92 TOB1 TOM1L1 TRIM25 UTP18 WFIKKN2 XYLT2

Column: 12015_2025_10896_MOESM2_ESM.pdf-355-AKAP1; 12015_2025_10896_MOESM2_ESM.pdf-804-ENSG00000121057
Genes (36): CCDC182 CLTC CUEDC1 DHX40 DYNLL2 EPX GDPD1 HSF5 IGBP1C LPO MKS1 MPO MRPS23 MSI2 MTMR4 OR4D1 OR4D2 PPM1E PRR11 PTRH2 RAD51C RNF43 RNFT1 RPS6KB1 SEPTIN4 SKA2 SMG8 SRSF1 SUPT4H1 TEX14 TRIM37 TSPOAP1 TUBD1 VEZF1 VMP1 YPEL2
